Paper: PMC3060339 (part 1 of 2)
Gene lists read by software from the paper's tables and supplementary files (Rummagene). Names were converted to human gene symbols, whatever the organism studied; row order is not kept.

Column: emmm0003-0089-SD1.pdf-0-ENSG00000197241
Caption: or HSC while the majority of hotspots were specific for the two target cells (**Fig S1**)
Genes (26): CA6 CCDC28B CD2 CD247 CEP350 CSF1 EPS8L3 FDPS HCN3 IQCC IQGAP3 KCNC4 LCK MEF2D MIA3 RBM15 RCSD1 RNF11 RUNX3 SCAMP3 SSBP3 SYTL1 TBX19 TRAF5 WASF2 ZC3H12A

Column: emmm0003-0089-SD1.pdf-0-SLC2A7
Caption: or HSC while the majority of hotspots were specific for the two target cells (**Fig S1**)
Genes (18): CD2 CD247 CEP350 CSF1 EPS8L3 IQCC IQGAP3 KCNC4 LCK MIA3 RBM15 RCSD1 RNF11 RUNX3 SCAMP3 TBX19 TRAF5 WASF2

Column: emmm0003-0089-SD1.pdf-1-ENSG00000143772
Caption: or HSC while the majority of hotspots were specific for the two target cells (**Fig S1**)
Genes (21): ACVR1C ANXA4 C2orf42 CYTIP FOSL2 GALM LYST MAT2A MRPS5 MYO3B NCK2 NID1 PCBP1 PLB1 PSEN2 RNF181 THADA TOMM20 UXS1 WIPF1 ZC3H8

Column: emmm0003-0089-SD1.pdf-1-ITPKB
Caption: or HSC while the majority of hotspots were specific for the two target cells (**Fig S1**)
Genes (14): ACVR1C C2orf42 CYTIP FOSL2 GALM LYST MYO3B NID1 PCBP1 PLB1 TBCE TOMM20 WIPF1 ZC3H8

Column: emmm0003-0089-SD1.pdf-2-ENSG00000065413
Caption: or HSC while the majority of hotspots were specific for the two target cells (**Fig S1**)
Genes (20): ADIPOQ ANKRD44 ARHGEF3 ARL6IP5 BHLHE40 CISH CREB1 DOCK10 GLB1 GPR171 GTPBP8 HEMK1 ICOS ITPR1 KLF7 MED12L PTMA RYBP SATB1 TEX44

Column: emmm0003-0089-SD1.pdf-2-Unnamed_0
Caption: or HSC while the majority of hotspots were specific for the two target cells (**Fig S1**)
Genes (14): ADIPOQ ARHGEF3 ARL6IP5 BHLHE40 CISH CREB1 DOCK10 GPR171 GTPBP8 HEMK1 ICOS MED12L SATB1 TEX44

Column: emmm0003-0089-SD1.pdf-3-ENSG00000181092
Caption: or HSC while the majority of hotspots were specific for the two target cells (**Fig S1**)
Genes (14): BBS12 DTHD1 ELOVL6 HNRNPD IL1RAP IL21 LEF1 MUC4 RBPJ RHOH RUBCN SPRY1 ST6GAL1 TMEM156

Column: emmm0003-0089-SD1.pdf-3-ADIPOQ
Caption: or HSC while the majority of hotspots were specific for the two target cells (**Fig S1**)
Genes (8): BBS12 IL1RAP MUC4 RBPJ RHOH SPRY1 ST6GAL1 TMEM156

Column: emmm0003-0089-SD1.pdf-4-ENSG00000038382
Caption: or HSC while the majority of hotspots were specific for the two target cells (**Fig S1**)
Genes (22): CDC42SE2 CSF2 DNAJC18 DUSP1 GLRX GNPDA1 IL5 IL7R JARID2 KIF2A NEURL1B PIM1 RACK1 RAPGEF6 RNF144B SLC44A4 SPEF2 STING1 STK10 TCF7 TRIO UBE2B

Column: emmm0003-0089-SD1.pdf-4-TRIO
Caption: or HSC while the majority of hotspots were specific for the two target cells (**Fig S1**)
Genes (11): CDC42SE2 CSF2 DNAJC18 GNPDA1 JARID2 KIF2A RAPGEF6 RNF144B SLC44A4 STK10 TRIO

Column: emmm0003-0089-SD1.pdf-5-ENSG00000164430
Caption: or HSC while the majority of hotspots were specific for the two target cells (**Fig S1**)
Genes (12): ARID1B BACH2 CCM2 CGAS IKZF1 MYO1G MYOM2 OGDH PTK2B SAMD9L TAGAP TNFAIP3

Column: emmm0003-0089-SD1.pdf-5-C6orf150
Caption: or HSC while the majority of hotspots were specific for the two target cells (**Fig S1**)
Genes (10): ARID1B BACH2 CGAS IKZF1 KLF14 MYOM2 OGDH PTK2B SAMD9L TAGAP

Column: emmm0003-0089-SD1.pdf-6-ENSG00000120899
Caption: or HSC while the majority of hotspots were specific for the two target cells (**Fig S1**)
Genes (14): DUSP4 FAM78A FNBP1 GSDMC IER5L IKBKB KIF13B KLF6 MCMDC2 MYC PAG1 PTK2B ST3GAL1 STAU2

Column: emmm0003-0089-SD1.pdf-6-PTK2B
Caption: or HSC while the majority of hotspots were specific for the two target cells (**Fig S1**)
Genes (10): DUSP4 GSDMC IER5L KIF13B KLF6 MYC PAG1 PTK2B ST3GAL1 STAU2

Column: emmm0003-0089-SD1.pdf-7-ENSG00000134460
Caption: or HSC while the majority of hotspots were specific for the two target cells (**Fig S1**)
Genes (16): ARID5B CCSER2 CELF2 CREM DDIT4 DNAJC9 GATA3 HACD1 LYZL2 MICAL2 MICU1 PRXL2A RBM17 SMNDC1 STIM1 TSPAN14

Column: emmm0003-0089-SD1.pdf-7-IL2RA
Caption: or HSC while the majority of hotspots were specific for the two target cells (**Fig S1**)
Genes (7): ARID5B CCSER2 DDIT4 DNAJC9 GATA3 LYZL2 MICU1

Column: emmm0003-0089-SD1.pdf-8-ENSG00000133816
Caption: or HSC while the majority of hotspots were specific for the two target cells (**Fig S1**)
Genes (26): ABTB2 AIP ATG2A C2CD3 CD3E CD5 CD6 EED EHD1 ETS1 FAM76B FDX1 FRMD8 GTF2H1 IL10RA JAML LDHA ME3 MICAL2 MPZL3 MTA2 SCYL1 SLC3A2 TBC1D10C TMPRSS4 UCP3

Column: emmm0003-0089-SD1.pdf-8-Unnamed_0
Caption: or HSC while the majority of hotspots were specific for the two target cells (**Fig S1**)
Genes (17): ABTB2 ATG2A C2CD3 CD5 EED ETS1 FAM76B FRMD8 GTF2H1 IL10RA ME3 MPZL3 MTA2 SCYL1 SLC3A2 TMPRSS4 UCP3

Column: emmm0003-0089-SD1.pdf-9-ENSG00000134954
Caption: or HSC while the majority of hotspots were specific for the two target cells (**Fig S1**)
Genes (20): ARHGDIB CHST11 ETFBKMT ETS1 ETV6 IKZF4 KDM2B LCP1 PCED1B PDE6H POMP RARG SH2B3 SP1 SP7 STK24 USP12 VDR ZC3H10 ZNF740

Column: emmm0003-0089-SD1.pdf-9-ETS1
Caption: or HSC while the majority of hotspots were specific for the two target cells (**Fig S1**)
Genes (14): AMN1 ETS1 ETV6 KDM2B LCP1 PCED1B RARG SH2B3 SP7 STK24 USP12 VDR ZC3H10 ZNF740

Column: emmm0003-0089-SD1.pdf-10-ENSG00000088386
Caption: or HSC while the majority of hotspots were specific for the two target cells (**Fig S1**)
Genes (16): AKAP13 B2M BCL11B BLM CIITA CLEC16A DAD1 EMC9 EVL FURIN GZMB PTGER2 REC8 SEMA7A TM9SF2 UBL7

Column: emmm0003-0089-SD1.pdf-10-SLC15A1
Caption: or HSC while the majority of hotspots were specific for the two target cells (**Fig S1**)
Genes (9): AKAP13 BLM CLEC16A FURIN PTGER2 REC8 SEMA7A TRA UBL7

Column: emmm0003-0089-SD1.pdf-11-ENSG00000185338
Caption: or HSC while the majority of hotspots were specific for the two target cells (**Fig S1**)
Genes (23): ANKRD11 BCAS3 CAVIN1 CDT1 CLEC16A DNAJA2 ERAL1 FBXO47 FLOT2 GSDMA IKZF3 KPNB1 LASP1 MSI2 MT1G MT2A RMI2 STAT3 STAT5A STAT5B TBKBP1 TBX21 VMP1

Column: emmm0003-0089-SD1.pdf-11-SOCS1
Caption: or HSC while the majority of hotspots were specific for the two target cells (**Fig S1**)
Genes (20): ANKRD11 BCAS3 CAVIN1 CDT1 CLEC16A DNAJA2 FBXO47 FLOT2 GSDMA IKZF3 KPNB1 LASP1 MT2A RMI2 STAT3 STAT5A STAT5B SYNRG TBKBP1 TBX21

Column: emmm0003-0089-SD1.pdf-12-ENSG00000141376
Caption: or HSC while the majority of hotspots were specific for the two target cells (**Fig S1**)
Genes (17): BCL2 DLGAP1 ENOSF1 ERN1 GNA13 GRB2 LDLRAD4 POLI SAP30BP SEC14L1 SEPTIN9 SLC25A19 SMAD7 TEX2 TNFRSF11A UNK YES1

Column: emmm0003-0089-SD1.pdf-12-BCAS3
Caption: or HSC while the majority of hotspots were specific for the two target cells (**Fig S1**)
Genes (10): BCL2 ERN1 GNA13 GRB2 LDLRAD4 SEPTIN9 SMAD7 TEX2 UNK YES1

Column: emmm0003-0089-SD1.pdf-13-ENSG00000171791
Caption: or HSC while the majority of hotspots were specific for the two target cells (**Fig S1**)
Genes (24): ADA B4GALT5 BCL2 CDC37 CEACAM21 ELAVL1 FLT3LG FOSB GPCPD1 HNRNPUL1 JUND KLF16 MRPS26 PDE4A PPP1R16B PTPRA RFX1 RPS11 SHLD1 SIRPG VASP XRN2 ZNF146 ZNF565

Column: emmm0003-0089-SD1.pdf-13-BCL2
Caption: or HSC while the majority of hotspots were specific for the two target cells (**Fig S1**)
Genes (15): B4GALT5 BCL2 CDC37 ELAVL1 FOSB JUND KLF16 PDE4A PPP1R16B PTPRA RFX1 SHLD1 XRN2 ZNF146 ZNF565

Column: emmm0003-0089-SD1.pdf-14-ENSG00000158470
Caption: or HSC while the majority of hotspots were specific for the two target cells (**Fig S1**)
Genes (16): CYTH4 FAM9C GAB3 GATA5 HORMAD2 HUWE1 LIF MYH9 NFATC2 RAC2 RSPH1 RUNX1 SH3KBP1 TIAM1 TMSB4X UBASH3A

Column: emmm0003-0089-SD1.pdf-14-B4GALT5
Caption: or HSC while the majority of hotspots were specific for the two target cells (**Fig S1**)
Genes (10): FAM9C GAB3 HORMAD2 HUWE1 LIF MYH9 RUNX1 SH3KBP1 TIAM1 TMSB4X

Column: emmm0003-0089-SD1.pdf-15-Ensembl_Gene
Caption: or HSC while the majority of hotspots were specific for the two target cells (**Fig S1**)
Genes (19): CCT3 CYBRD1 GALM H2BC21 HS1BP3 ID2 IQGAP3 KIF26B LMNA MDM4 METTL8 NEK7 RNF144A S1PR1 SEMA4A SERTAD2 SV2A TSACC VPS13D

Column: emmm0003-0089-SD1.pdf-15-Name
Caption: or HSC while the majority of hotspots were specific for the two target cells (**Fig S1**)
Genes (15): CCT3 CYBRD1 GALM H2BC21 HS1BP3 ID2 IQGAP3 KIF26B LMNA METTL8 NEK7 RASSF5 SEMA4A SV2A VPS13D

Column: emmm0003-0089-SD1.pdf-16-ENSG00000138378
Caption: or HSC while the majority of hotspots were specific for the two target cells (**Fig S1**)
Genes (19): AFF1 ALAS1 ARL4C BHLHE40 CMSS1 CREB1 FILIP1L HERC3 KCNH8 KLF7 MRPL1 MYO1B PPARGC1A PPM1M RHOH SATB1 STAT4 TBL1XR1 XXYLT1

Column: emmm0003-0089-SD1.pdf-16-STAT4
Caption: or HSC while the majority of hotspots were specific for the two target cells (**Fig S1**)
Genes (15): AFF1 ALAS1 BHLHE40 CREB1 FILIP1L HERC3 KCNH8 MRPL1 MYO1B PPARGC1A PPM1M RHOH SATB1 STAT4 TBL1XR1

Column: emmm0003-0089-SD1.pdf-17-ENSG00000112977
Caption: or HSC while the majority of hotspots were specific for the two target cells (**Fig S1**)
Genes (18): ATXN1 BACH2 CCND3 DAP EEF1A1 HLA-DQA1 HLA-DRA HOMER1 IL7R MAP3K7 MYB NIPBL RIPOR2 SLC17A5 SUB1 TAB2 TENT2 UTRN

Column: emmm0003-0089-SD1.pdf-17-DAP
Caption: or HSC while the majority of hotspots were specific for the two target cells (**Fig S1**)
Genes (10): ATXN1 BACH2 DAP HOMER1 NIPBL RIPOR2 SLC17A5 TAB2 TENT2 UTRN

Column: emmm0003-0089-SD1.pdf-18-ENSG00000055208
Caption: or HSC while the majority of hotspots were specific for the two target cells (**Fig S1**)
Genes (20): ACTB AGR3 AHR ANKRD46 CDK6 DOCK8 DUSP4 ELOC GIMAP7 GIMAP8 IKZF1 INTS9 LY96 NUB1 PDIA4 PRSS1 PTK2B RNF216 UST VIPR2

Column: emmm0003-0089-SD1.pdf-18-MAP3K7IP2
Caption: or HSC while the majority of hotspots were specific for the two target cells (**Fig S1**)
Genes (13): AGR3 AHR ANKRD46 CDK6 DOCK8 DUSP4 ELOC GIMAP8 IKZF1 NUB1 PTK2B RNF216 VIPR2

Column: emmm0003-0089-SD1.pdf-19-ENSG00000107099
Caption: or HSC while the majority of hotspots were specific for the two target cells (**Fig S1**)
Genes (22): ADD3 ARID5B CAPN5 CCND2 DDB2 DENND10 EED GRAMD1B HTATIP2 KLF6 MICAL2 PDCD4 PRDX3 PRKCQ RBM17 RBM20 RTKN2 SECISBP2 SEMA4D SFXN2 SIK3 WBP1L

Column: emmm0003-0089-SD1.pdf-19-DOCK8
Caption: or HSC while the majority of hotspots were specific for the two target cells (**Fig S1**)
Genes (13): ADD3 ARID5B CAPN5 CCND2 EED HTATIP2 KLF6 PRDX3 PRKCQ RTKN2 SECISBP2 SFXN2 WBP1L

Column: emmm0003-0089-SD1.pdf-20-ENSG00000118971
Caption: or HSC while the majority of hotspots were specific for the two target cells (**Fig S1**)
Genes (20): AKAP13 ATF7IP CCND2 CHD2 CYSLTR2 GPR68 IFNG IL16 ITGB7 MYG1 NDFIP2 PPP4R3A PRORP PSMA6 RAB11A RBM26 RMI2 SAXO6 SOCS1 TMC3

Column: emmm0003-0089-SD1.pdf-20-CCND2
Caption: or HSC while the majority of hotspots were specific for the two target cells (**Fig S1**)
Genes (15): AKAP13 ATF7IP CCND2 CHD2 CYSLTR2 GPR68 IL16 ITGB7 NDFIP2 PPP4R3A RAB11A RMI2 SAXO6 SOCS1 TMC3

Column: emmm0003-0089-SD1.pdf-21-ENSG00000038532
Caption: or HSC while the majority of hotspots were specific for the two target cells (**Fig S1**)
Genes (25): ADGRE5 C16orf54 CDC6 IZUMO4 KAT7 LDLRAD4 LPIN2 LYRM1 MAP2K2 MOB3A MYOM1 RARA RNF125 RPTOR SEPTIN9 SETBP1 SPAG9 SPN SPOP SRCAP STAT5A TOB1 VMP1 YJU2 ZNF689

Column: emmm0003-0089-SD1.pdf-21-CLEC16A
Caption: or HSC while the majority of hotspots were specific for the two target cells (**Fig S1**)
Genes (18): C16orf54 CDC6 KAT7 LDLRAD4 LPIN2 LYRM1 MYOM1 RARA RNF125 SEPTIN9 SETBP1 SPAG9 SPN SRCAP STAT5A TOB1 YJU2 ZNF689

Column: emmm0003-0089-SD1.pdf-22-ENSG00000099797
Caption: or HSC while the majority of hotspots were specific for the two target cells (**Fig S1**)
Genes (21): ABCG1 ADGRE5 C19orf12 C1QTNF6 GRAP2 HEMK2 IL2RB JUND NFATC2 OSM PGPEP1 POP4 PTPRA RABAC1 RSPH1 SERTAD1 SERTAD3 TMPRSS3 TNRC6B UBASH3A ZFX

Column: emmm0003-0089-SD1.pdf-22-Unnamed_0
Caption: or HSC while the majority of hotspots were specific for the two target cells (**Fig S1**)
Genes (13): ABCG1 C19orf12 GRAP2 HEMK2 IL2RB JUND OSM PGPEP1 PTPRA SERTAD1 SERTAD3 TMPRSS3 TNRC6B

Column: emmm0003-0089-SD1.pdf-23-ENSG00000168528
Caption: or HSC while the majority of hotspots were specific for the two target cells (**Fig S1**)
Genes (16): ANXA9 C1orf56 CD34 CRIM1 FAM78B FUBP1 KIF2C MLLT11 NBAS PIP5K1A PRKCE PTGER3 RPL5 SPTBN1 TINAGL1 ZMYM1

Column: emmm0003-0089-SD1.pdf-23-SERINC2
Caption: or HSC while the majority of hotspots were specific for the two target cells (**Fig S1**)
Genes (8): ANXA9 C1orf56 FAM78B KIF2C MLLT11 PRKCE PTGER3 SPTBN1

Column: emmm0003-0089-SD1.pdf-24-ENSG00000115977
Caption: or HSC while the majority of hotspots were specific for the two target cells (**Fig S1**)
Genes (19): AAK1 ANKRD28 BCL6 CYTL1 DNAJB8 FAM124B FOXP1 IKZF2 IL1A ITGA6 MGLL PCBP1 PDK1 PLD1 RSRC1 SATB1 TMEM212 TNIK ZEB2

Column: emmm0003-0089-SD1.pdf-24-Unnamed_0
Caption: or HSC while the majority of hotspots were specific for the two target cells (**Fig S1**)
Genes (13): ANKRD28 CYTL1 FAM124B FOXP1 IL1A ITGA6 MGLL PCBP1 PDK1 PLD1 RSRC1 SATB1 ZEB2

Column: emmm0003-0089-SD1.pdf-25-ENSG00000132405
Caption: or HSC while the majority of hotspots were specific for the two target cells (**Fig S1**)
Genes (20): ANKRD33B ATXN1 CLPTM1L EMB FBXL13 GLI3 GNA12 GRB10 IFT56 IKZF1 LY86 PIK3R1 PRDM1 RIMOC1 SYPL1 TBC1D14 TEC TRPS1 ZC3HAV1 ZNF277

Column: emmm0003-0089-SD1.pdf-25-TBC1D14
Caption: or HSC while the majority of hotspots were specific for the two target cells (**Fig S1**)
Genes (13): ATXN1 EMB FBXL13 GLI3 GNA12 GRB10 IKZF1 PIK3R1 PRDM1 TBC1D14 TEC ZC3HAV1 ZNF277

Column: emmm0003-0089-SD1.pdf-26-ENSG00000104447
Caption: or HSC while the majority of hotspots were specific for the two target cells (**Fig S1**)
Genes (16): ABCA1 CCDC171 DNAAF11 DYNC2I2 FNBP1 GAPVD1 NR6A1 PRUNE2 PTGS1 SCAI SLA ST3GAL1 TG TRAF1 TRPS1 WDR38

Column: emmm0003-0089-SD1.pdf-26-Unnamed_0
Caption: or HSC while the majority of hotspots were specific for the two target cells (**Fig S1**)
Genes (10): ABCA1 DNAAF11 GAPVD1 PRUNE2 PTGS1 SCAI ST3GAL1 TG TRAF1 WDR38

Column: emmm0003-0089-SD1.pdf-27-ENSG00000187239
Caption: or HSC while the majority of hotspots were specific for the two target cells (**Fig S1**)
Genes (22): ADK ADO CD44 CDNF CSGALNACT2 DDX50 FAM107B IFTAP KIFBP LYZL2 MAP3K8 MICU1 NUP160 PDHX PLXDC2 PTEN RHOG RNLS TRDMT1 UEVLD VIM ZFP91

Column: emmm0003-0089-SD1.pdf-27-Unnamed_0
Caption: or HSC while the majority of hotspots were specific for the two target cells (**Fig S1**)
Genes (12): CD44 CDNF DDX50 FAM107B KIFBP LYZL2 MICU1 PTEN RNLS TRDMT1 UEVLD ZFP91

Column: emmm0003-0089-SD1.pdf-28-ENSG00000110031
Caption: or HSC while the majority of hotspots were specific for the two target cells (**Fig S1**)
Genes (24): ABCC4 ATOSA CLDN10 CPSF6 CUX2 CYB561A3 LYZ MMP19 MORN3 MRPL57 ONECUT1 PRKCH RAD51B RALGAPA1 RIN3 SARNP SCEL SCYL1 SLC22A11 SLC8B1 SMAGP SPTLC2 TMEM138 TPCN1

Column: emmm0003-0089-SD1.pdf-28-Unnamed_0
Caption: or HSC while the majority of hotspots were specific for the two target cells (**Fig S1**)
Genes (18): ABCC4 ATOSA CLDN10 CPSF6 CUX2 CYB561A3 MORN3 MRPL57 ONECUT1 PRKCH RAD51B RALGAPA1 SCEL SCYL1 SLC22A11 SLC8B1 SPTLC2 TPCN1
